Source: Rummagene, which extracts columns of genes from supplementary tables. Genes are given as human symbols even where the study used another organism, and not in the table's order.

Genes (31): ACLY ALG5 AP2M1 BUB3 CFL1 CHMP2A EIF2B1 EIF3F EXOSC8 GGH GNB1 GOSR2 ITPA LYPLA2 MCAT MPV17 NDUFA12 NDUFS8 NUP35 POLR2C PREB PSMA6 PSMF1 RAC1 SLC25A17 SNRPA1 SRP9 TARS1 UBE2K VAMP7 VDAC2
Column: pone.0064642.s023.xls-Table_S11-Unnamed_18; pone.0064642.s024.xls-Table_S12-KO_name
Caption: predicted a total of 75 pathways for 48 of 173 OGs (Tables S10 and **S11**)  48 OGs and 3 positively selected OGs annotated with KEGG pathways for 173 one-to-one OGs in 14 species of Poaceae. (XLS)  Click here for additional data file

Genes (43): ACLY ALG5 AP2M1 BUB3 CFL1 CHMP2A COX11 CSTF1 CYCS EIF2B1 EIF3F EIF4E EXOSC8 GGH GNB1 GOSR2 ITPA KAT2B LYPLA2 MCAT MPV17 NDUFA12 NDUFS8 NUP35 ORC6 PIGM POLR2C PREB PSMA6 PSMF1 PTGES2 RAC1 RNASEH2C SEC61A1 SLC25A17 SNRPA1 SPO11 SRP9 TARS1 UBE2I UBE2K VAMP7 VDAC2
Column: pone.0064642.s019.xls-Table_S7-Unnamed_8; pone.0064642.s020.xls-Table_S8-KO_name
Caption: metabolism’, ‘RNA degradation’, ‘Biosynthesis of secondary metabolites’, ‘Nicotinate and nicotinamide metabolism’, and ‘Histidine metabolism’ (**Table S7**)  Ka, Ks and OGs annotated with KEGG pathways for two bamboo species. (XLS)  Click here for additional data file

Paper: PMC3667173
